Paper: PMC11283556
Gene lists read by software from the paper's tables and supplementary files (Rummagene). Names were converted to human gene symbols, whatever the organism studied; row order is not kept.

Column: 41467_2024_50785_MOESM1_ESM.pdf-1-U5_snRNA
Genes (29): AQR BCAS2 BUD13 BUD31 CDC5L CRNKL1 CWC15 PHF5A PLRG1 PPIE PPIL1 PRPF19 RBM22 RBMX2 SF3A1 SF3A2 SF3A3 SF3B1 SF3B2 SF3B3 SF3B4 SF3B5 SF3B6 SNIP1 SNRNP200 SNRNP40 SNW1 SYF2 XAB2
